Paper: PMC3549733
Source: Rummagene, which extracts columns of genes from supplementary tables. Genes are given as human symbols even where the study used another organism, and not in the table's order.

Column: 1743-422X-9-159.nxml--Targets_of_microRNAs
Caption: manufacturer’s instructions. The names of the genes and their primers are given in Table **3**  Primers for selected genes analyzed using quantitative real-time PCRMAPKAPK3IL25SOCS4CCR10NFAT5VEGFACD40ARF6GAPDH
Genes (8): ARF6, CCR10, CD40, IL25, MAPKAPK3, NFAT5, SOCS4, VEGFA

Column: 1743-422X-9-159.nxml--Gene_symbol; 1743-422X-9-159.pdf-7-Gene_symbol
Genes (9): ARF6, CCR10, CD40, GAPDH, IL25, MAPKAPK3, NFAT5, SOCS4, VEGFA
